Paper: PMC10806268 (part 69 of 167)
Source: Rummagene, which extracts columns of genes from supplementary tables. Genes are given as human symbols even where the study used another organism, and not in the table's order.

Column: mmc5.xlsx-h_all_v2022_1_Hs_symbols-Unnamed_189
Genes (1029): A2M, AACS, ABCA3, ABCB5, ABCC8, ABCF1, ABCF3, ABL2, ABLIM3, ABRAXAS1, ACACA, ACADL, ACADM, ACSL6, ACSM2B, ACTB, ACTN2, ACVRL1, ADAM21, ADAM32, ADCY8, ADD2, ADGRA2, ADGRE5, ADH5, ADM, ADORA1, ADORA2A, ADRA1A, ADRA1B, ADRB2, ADTRP, AGO4, AGTR1, AHCY, AIFM1, AIRE, AKAP12, AKAP8L, AKAP9, ALDOA, ALG8, ALKAL1, ALKBH3, ALOX5, AMBRA1, AMIGO3, AMPH, ANK2, ANKRD13A, ANKRD23, ANO3, ANO6, ANXA11, AP1G1, AP2M1, APBB1, APC, APOA2, APOC2, APOL1, ARF1, ARF6, ARFGAP2, ARFIP1, ARHGAP26, ARHGEF10, ARID1B, ARMC12, ARNT, ARRB2, ASB9, ASCC1, ASCL1, ASCL4, ASIC2, ASS1, ATAD2, ATF2, ATG5, ATOH8, ATP12A, ATP1B1, ATP2B4, ATP5PO, ATP6V0B, ATP6V0E2, ATP6V1B2, ATP7A, ATPSCKMT, ATXN2, ATXN3, AUTS2, AVPR1A, B3GALT2, B3GNT9, B4GALT3, B4GALT5, B4GAT1, BAD, BAG3, BBS7, BCAP29, BCKDHA, BCL11B, BCL6, BCL9, BCR, BDH2, BDKRB2, BEST1, BHLHE40, BID, BLK, BMAL1, BMI1, BMP1, BMP10, BMP4, BMP5, BMPR2, BRAF, BRCA1, BTG1, C1QBP, C4BPB, C8G, CACNA1C, CACNA1D, CACNA1F, CACNA1I, CADM1, CALCR, CALM2, CALM3, CAPG, CASK, CASP3, CASQ1, CAT, CATSPER3, CBFA2T3, CBR4, CCDC117, CCDC39, CCL1, CCL19, CCL21, CCN1, CCR3, CCT8, CD200, CD22, CD274, CD4, CD59, CD5L, CD74, CD80, CD9, CD99, CD99L2, CDH1, CDH19, CDH20, CDK5RAP3, CDKL3, CDON, CDT1, CELA3B, CENPK, CEP131, CEP162, CEP290, CEP55, CEP57, CFAP221, CHCHD4, CHMP3, CHMP4C, CHRNA9, CHST12, CLCA2, CLEC1B, CLEC7A, CLIC6, CLIP1, CLK3, CLN5, CLPSL1, CMPK2, CMTR1, CNIH3, CNN3, CNOT6L, CNTN2, COA8, COL19A1, COL6A5, CORO1C, COX6B1, COX7A2L, COX7B, CPD, CRACD, CREB3, CREB3L2, CREBBP, CRHR2, CRK, CRKL, CRMP1, CSF3, CSH1, CSH2, CSK, CSN2, CSNK1D, CSNK1G3, CSNK2A2, CSNK2B, CSPG4, CST9, CTCFL, CTLA4, CTSS, CTTNBP2, CUX1, CXCL12, CXCL5, CXCR4, CYB5R4, CYBB, CYLD, CYP11A1, CYP19A1, DAAM1, DAB1, DAP, DBN1, DBT, DCBLD2, DCHS1, DCLK1, DCN, DCSTAMP, DCTN1, DCUN1D4, DDB1, DDB2, DDX1, DDX47, DDX51, DEFB103B, DEFB106A, DEFB114, DERA, DFFB, DGAT1, DGKA, DGKK, DGKZ, DHCR24, DHH, DHX34, DIAPH1, DICER1, DIS3, DKK1, DKK2, DLG3, DLG4, DLL1, DLL4, DLX1, DMP1, DMTN, DNAAF3, DNAJC27, DNAJC3, DNMT3L, DOC2A, DOC2B, DOCK10, DOCK7, DPM2, DTD1, DUSP5, DVL2, DVL3, DYDC2, DYNC1I1, ECM1, ECT2, EDA, EDA2R, EFNB1, EFNB3, EGFR, EIF1AX, EIF4A1, EIF4E1B, ELAVL4, ELK1, ELL, ELOC, ELOVL7, ELP4, EME1, EN2, EP300, EPAS1, EPB41L3, EPC1, EPCAM, EPHA2, EPHA7, EPHB1, EPHB4, EPM2AIP1, EPS8L1, ERBB4, ERCC6, EREG, ESAM, ETS2, EVI5, EXOSC3, EYS, EZH2, F3, FABP5, FAF2, FAN1, FANCL, FBN1, FBXW11, FCER1G, FCGR2B, FCGR3A, FCRL6, FER, FFAR3, FGA, FGF19, FGF2, FGF9, FGFBP1, FGFR1, FGFR2, FHL2, FITM2, FMR1, FN1, FNBP4, FOXC1, FOXF1, FOXM1, FOXO4, FXYD6, FYN, FZD1, FZD10, FZD2, FZD3, FZD5, G3BP2, GABRA6, GABRB2, GABRE, GAD1, GALNT3, GALNT8, GARS1, GATA1, GATA3, GATA4, GATA5, GATAD2A, GCHFR, GCK, GCLC, GEN1, GET4, GFUS, GHSR, GIGYF2, GJA1, GJB2, GLRA1, GLS2, GNAQ, GNB3, GNG10, GNGT1, GOLGA2, GP5, GPCPD1, GPD1, GPD2, GPLD1, GPR132, GPR17, GPR19, GPR4, GPR65, GPSM2, GPX1, GRB14, GRIA1, GRIN2C, GRINA, GRK4, GRM4, GRP, GSK3B, GSPT1, GSTA1, GUCA2A, GUCY1A2, GZMA, H1-0, H2AC19, H2AC4, H2BC12, H2BC4, H3C4, H4C3, HAS2, HAVCR2, HCN3, HCRTR1, HDAC1, HDAC8, HECW1, HES5, HFE, HIF1A, HIP1R, HLA-A, HLA-DQA1, HLA-DRB4, HMGA2, HMGB1, HMGB2, HMGCR, HNRNPA1, HNRNPA2B1, HNRNPH2, HNRNPU, HOOK3, HOPX, HORMAD1, HOXB7, HPF1, HPS4, HSD17B2, HSF1, HSPA12B, HSPA1A, HSPG2, IER3, IFI6, IFNA4, IFNA7, IFNG, IFT57, IGF1, IGF1R, IGF2, IGFBP4, IGLL1, IKBKE, IL12B, IL15RA, IL18, IL1A, IL1R1, IL23A, IL31RA, IL4, IL6ST, IL7, IL9, IMPDH2, INHA, INPP5B, INS, INSL3, INSM1, IQGAP1, IRS1, IRS4, ISG15, ISL1, ISY1, ITGA6, ITGB1, ITGB3, ITPKA, ITPR1, JADE1, JADE2, JAG1, JAK2, KANK3, KARS1, KAT2A, KCNC3, KCNE2, KCNH2, KCNH5, KCNH8, KCNIP1, KCNIP3, KCNK1, KCNS3, KCTD17, KDR, KEL, KIF13A, KIF13B, KIF14, KIF2A, KIR2DL2, KIT, KLK3, KLRC3, KLRK1, KPNB1, KRT16, KRTAP1-5, KRTAP10-1, LALBA, LAPTM4B, LAT2, LAX1, LCMT1, LCTL, LDB1, LDLRAP1, LEP, LIMA1, LIPC, LMNA, LMOD2, LNX2, LPAR1, LPCAT1, LRP4, LRRC8D, LTA4H, LVRN, LYL1, LYN, LYZ, LZTS2, MACF1, MAD2L1, MAJIN, MAML1, MAP4, MAPK15, MAPK8IP1, MAPK8IP2, MARVELD3, MAX, MBL2, MC4R, MCUB, MECP2, MED1, MFN2, MFSD2A, MGAT1, MINAR1, MLH3, MMD2, MMP16, MNAT1, MOGAT2, MPC1, MRC1, MRI1, MRPL19, MRPL40, MRPL53, MSR1, MT2A, MT3, MTMR12, MYB, MYBL2, MYC, MYH6, MYO15A, MYOD1, MYOG, N4BP1, NAA35, NAPA, NCKAP1L, NCOR1, NDUFA13, NDUFAF5, NDUFB11, NDUFB7, NDUFS5, NECTIN1, NEDD4, NEDD4L, NEUROG1, NGF, NGFR, NKX2-5, NLGN3, NLRC3, NLRP13, NMBR, NMNAT1, NOG, NOP53, NOS2, NOS3, NOTCH1, NOTCH2, NPC1, NPNT, NPR2, NR2E1, NR3C1, NREP, NRG1, NSF, NSMCE2, NTF3, NTM, NTRK3, NUDT15, OAS2, OCRL, OPRD1, OPRM1, OR10H5, OR1N1, OR2L13, OR2T1, OR4C13, OR4C6, OR51E2, OR7A5, OR8H2, ORC6, OSBP, PAFAH1B2, PAK2, PANX1, PARM1, PARP1, PARP11, PARP9, PARVB, PAX8, PBK, PBX1, PCDHA1, PCF11, PCID2, PCNA, PDCD4, PDE2A, PDGFRB, PDLIM4, PDPK1, PDZK1, PDZRN3, PER2, PFN2, PGK1, PHAX, PHF20, PHYH, PI16, PIAS4, PIGP, PIGU, PIK3C3, PIK3CA, PIK3R1, PIP5KL1, PKHD1, PLCB2, PLCH1, PLD4, PLD6, PLEKHA4, PLEKHA5, PLET1, PLG, PLIN5, PLXNA1, PLXNB2, PML, POC1A, POGLUT1, POLDIP3, POLR2G, POLR2L, POU4F2, PPARG, PPFIA2, PPFIA3, PPME1, PPP1CC, PPP1R8, PPP2CA, PPP3CA, PPP3CB, PRAP1, PRCP, PRDM1, PRDM16, PRICKLE1, PRKAA1, PRKACA, PRKACB, PRKACG, PRKCA, PRKCI, PRKCQ, PROC, PROZ, PRPSAP1, PRSS55, PSEN1, PSIP1, PSMA2, PSMA3, PSMB5, PSMC2, PSMD14, PSPC1, PTCH1, PTGER4, PTK2B, PTPN11, PTPN14, PTPN2, PTPN22, PTPN5, PTPN6, PTPRM, PTPRO, PUS3, PYCARD, PYGO1, PYGO2, QKI, RAB11B, RAB11FIP5, RAB7B, RAD51, RAD51D, RAD52, RAD54L, RADIL, RAF1, RALGAPB, RBFOX1, RBM20, RBMX, RBMXL3, RCC2, RDH12, RESF1, RFC1, RGN, RGS2, RGS4, RGS7, RHO, RHOC, RIC8B, RIMS1, RIOK2, RIPK2, RMC1, RNF14, RNF145, RNF207, RNF34, RNF43, RNPS1, ROR1, RPL14, RPL5, RPS14, RPS27A, RPS3A, RRAGD, RSF1, RTCB, RTTN, RUNX1, RYR2, SALL1, SAMD13, SAMD4B, SAMHD1, SARDH, SAXO1, SC5D, SCN10A, SCN2A, SCN2B, SCNN1D, SDCBP, SEC24A, SEC24B, SELENOS, SEMA3E, SEMA5B, SEMG1, SEMG2, SERPINA12, SERPINB2, SERPINE1, SERPINH1, SESN2, SETMAR, SGSM3, SH2D1A, SH3RF2, SHE, SHH, SHISA2, SHISA5, SHISA6, SHLD1, SHROOM1, SHTN1, SIPA1L3, SIRPG, SIRT1, SLAMF1, SLC12A8, SLC13A3, SLC13A5, SLC18A1, SLC1A2, SLC1A4, SLC1A7, SLC27A6, SLC36A2, SLC39A12, SLC3A2, SLC44A1, SLC4A7, SLC66A1, SLC6A2, SLC8A3, SLCO1C1, SLF2, SLIT1, SLITRK6, SMAD3, SMAD4, SMC5, SMCR8, SMO, SMOC1, SMPD1, SMU1, SNAI2, SNAP23, SNCA, SNRNP40, SNX14, SNX6, SOCS4, SOD2, SOS2, SOX10, SOX2, SOX6, SPACA4, SPAG16, SPAG9, SPN, SPOCK1, SPOCK3, SPRED1, SPTSSB, SRC, SRD5A1, SREBF1, SRPX2, SSRP1, ST14, STAC3, STARD8, STAT5B, STIL, STK3, STK38L, STON2, STXBP5, SUMO1, SUPV3L1, SVIL, SVOPL, TAB3, TACR3, TAF1, TAF10, TAF7, TAFA5, TAOK2, TARBP2, TAS2R50, TBC1D17, TCAP, TCF20, TCF7L2, TDRD1, TET1, TFAP2E, TFR2, TGFBR2, TH, THBS1, THBS4, TIGIT, TIMP1, TIPE2, TLN1, TMCO6, TMEM161A, TMEM17, TMEM218, TMPRSS6, TMSB4X, TNF, TNFAIP3, TNFRSF14, TNFRSF1A, TNFSF13, TNRC6A, TOMM7, TOP2A, TPCN1, TRAF1, TRAPPC6B, TRIL, TRIM46, TRIM74, TRIP13, TRO, TRPC5, TRPV2, TRPV4, TSEN2, TSPO, TSPY3, TSPY8, TTLL9, TUBA3C, TUBB2B, TUBB3, TUBB4B, TULP1, TUT1, TWSG1, TXNL4A, UBA52, UBE2E1, UBE2N, UBE2T, UBE2V1, UBQLN2, UBXN2B, UNC13A, UPF1, UQCC5, UROC1, USP14, USP15, USP17L29, USP17L8, USP51, USP9X, UXT, VAMP3, VAMP7, VBP1, VCL, VIM, VPS13C, VPS35, VPS37C, VPS41, VTI1A, VTN, VWF, WAC, WDR19, WDR6, WIPI1, WNK3, WNT1, WNT7B, WNT9B, WTIP, XRCC1, XRCC2, ZCCHC4, ZDHHC2, ZFP36L1, ZHX3, ZMYND10, ZNF207, ZNF491, ZNF502, ZNF540, ZNF585A, ZNF692, ZNF780B, ZNFX1, ZSWIM8

Column: mmc5.xlsx-h_all_v2022_1_Hs_symbols-Unnamed_190
Genes (1017): ABAT, ABCA2, ABCB10, ACADL, ACO1, ACOD1, ACSM2B, ACTG1, ACVR1C, ACVR2B, ADAM20, ADAM33, ADCYAP1, ADGRA2, ADGRB3, ADORA2A, ADPGK, ADPRS, ADRB2, ADTRP, AGAP2, AGAP9, AGT, AGTR1, AIF1, AIRE, AK2, AKT2, ALAD, ALDH9A1, ALMS1, ALOX12B, ALOX15, AMBRA1, AMIGO3, ANGPT4, ANGPTL3, ANK3, ANKLE2, ANKRD26, ANOS1, ANXA1, ANXA13, ANXA3, AP1AR, AP1S1, AP3B1, APLN, APOA1, APOA4, APOBEC3C, APOBEC3G, APOC3, APOE, APP, APPL1, ARHGAP35, ARHGAP9, ARHGEF5, ARID2, ARL13B, ARL6IP1, ARL8B, ARRB1, ARRB2, ARSB, ASPM, ATF1, ATF2, ATF6, ATG16L2, ATG2A, ATP1A2, ATP2A2, ATPSCKMT, ATR, AURKB, AVP, AVPR1A, AZU1, B3GALT1, B4GALT2, BABAM2, BAG1, BAK1, BAP1, BAZ2B, BBS4, BCDIN3D, BDKRB1, BEX3, BICD2, BIK, BMP2, BMP4, BNIP1, BOK, BRAT1, BRCA1, BRD7, BRSK1, BST1, BST2, BTC, BUB1, C5AR1, C9, CA4, CACNA1C, CACNA1H, CACNA1S, CACNA2D1, CADPS, CALB1, CALHM4, CALM3, CALR, CAPZA1, CASP6, CAV1, CAV3, CBLB, CBLC, CBLN1, CBS, CCL2, CCL22, CCN3, CCN4, CCNA2, CCND3, CCP110, CCR1, CCR4, CCRL2, CD2, CD200R1L, CD22, CD27, CD28, CD2AP, CD36, CD46, CD47, CD81, CDC25A, CDC25B, CDCA2, CDK1, CDY1, CEACAM1, CENPX, CFAP206, CFAP44, CHCHD2, CHD7, CHD8, CHFR, CHMP2A, CHMP3, CHMP4A, CHMP4B, CHMP5, CHMP7, CIART, CLBA1, CLCC1, CLDN4, CLN3, CLN6, CLTRN, CLU, CMKLR1, CMTM6, CNGB3, CNP, CNTN4, COL4A6, COL5A1, COL6A1, COMP, COPS4, COPS6, COPZ1, COX6A1, COX7C, CPAP, CPSF4L, CREBBP, CRH, CRKL, CRLS1, CRMP1, CRTAM, CRTC1, CRY1, CSF2, CSF3R, CSH2, CSHL1, CSNK2A1, CSRP1, CTDSP1, CTNNA1, CTNNB1, CTTNBP2, CUBN, CWC25, CX3CL1, CXCL1, CXCL12, CYB561, CYB5R2, CYB5R3, CYP26C1, CYP2S1, CYP51A1, DAG1, DAW1, DCC, DCPS, DDB1, DDIT3, DDR2, DDRGK1, DDX23, DDX25, DDX28, DDX3X, DEFB103B, DEFB107A, DEFB124, DGKB, DGKE, DHDDS, DHRS13, DHX9, DLG1, DLG4, DLL1, DLX1, DLX2, DMRTA2, DOC2A, DOT1L, DPF3, DSTYK, DTNBP1, DTX3L, DUOXA1, DVL3, DYNC1I1, DYNC1LI2, DYNC2H1, DYNC2I1, DYRK2, DZIP3, E2F1, ECE2, ECT2, EDEM2, EDF1, EDN1, EDNRB, EFNA1, EFNB2, EFS, EGF, EGFR, EGLN1, EGR1, EHD3, EHMT1, EIF2S1, EIF4A2, EIF4A3, ELAPOR2, ELF3, ELK3, ELOB, ELSPBP1, EMC3, ENDOU, ENO2, ENPP1, EPAS1, EPHA4, EPHA8, EPHB2, EPHB6, EPS8L3, ERBB2, ERCC6L, ERN1, ERRFI1, ESR1, ETV3, EXOC1, EXOSC1, EXOSC7, F2RL1, FAHD1, FAM161B, FASTK, FAU, FBN1, FBN2, FBXO22, FBXO43, FBXW4, FBXW7, FCER2, FEV, FGB, FGF11, FGF13, FGF20, FGF22, FGFR1, FJX1, FKBP1A, FKBP4, FKBP7, FLRT3, FMNL3, FMR1, FN1, FNBP1L, FNIP1, FNTA, FOLH1, FOXE3, FOXF1, FOXJ1, FOXO3, FOXP1, FXYD7, FYB1, FZR1, G6PC2, GABRB1, GABRB3, GABRG1, GAD2, GADD45A, GALNT1, GALNT10, GALNT16, GALR1, GALR2, GART, GAS6, GATA2, GATA4, GBA1, GBGT1, GCFC2, GIT2, GJA5, GLI1, GLS, GM2A, GNAI3, GNAZ, GNG3, GNG4, GNGT2, GOLPH3, GP9, GPD2, GPER1, GPIHBP1, GPR119, GPR157, GPR158, GPR18, GPR21, GPR39, GPT2, GRIA2, GRIN2D, GRK5, GRM1, GRM7, GRN, GSK3B, GSPT1, GSPT2, GUCA1A, H2AJ, H2BC10, H2BC12, H3C14, H3C3, H4C8, HAO1, HBB, HCK, HCN1, HDAC2, HECW1, HEMK1, HFE, HGSNAT, HK2, HLA-B, HLA-DQA2, HLA-DRB5, HMCN2, HMGB1, HMGB2, HMOX1, HNRNPA2B1, HNRNPAB, HNRNPD, HNRNPH3, HOXB8, HPGDS, HSD17B12, HSF1, HSP90AA1, HSPA1B, IFI16, IFNA5, IFNAR2, IGF1, IGF2, IGFBP3, IGFBP5, IKBKB, IL13, IL17RD, IL19, IL1B, IL2, IL21, IL4I1, IL4R, IL7R, IL9R, ILDR1, IMPACT, INHBA, INPP4B, INPP5J, INSR, IPO9, IRF8, ISL1, ITGA1, ITGA3, ITGB1, ITGB3, ITPR1, ITPR2, ITPR3, IZUMO1, JCHAIN, JUN, KAT2A, KCNC1, KCNC4, KCNH5, KCNIP2, KCNJ11, KCNJ8, KCNK2, KCNK6, KCTD6, KDM1B, KICS2, KIF11, KIF20B, KIF7, KLC3, KLHL12, KLKB1, KLRD1, KMT5B, KNCN, KNDC1, KPNA7, KRTAP3-1, LAMP3, LATS1, LATS2, LBR, LCE5A, LCP1, LCP2, LEPROT, LGALS3, LGMN, LHCGR, LIN7A, LIPE, LMNTD1, LOC102723407, LOXL3, LRP10, LRP11, LRPPRC, LRRK2, LSM1, LSR, LYAR, LYN, MAGEB10, MAGED1, MAJIN, MAL, MAN1A2, MAN2A1, MAP1B, MAP3K11, MAP6, MAPK14, MAPKBP1, MAPRE1, MARCHF2, MARK2, MARS2, MAST3, MBD6, MBL2, MBOAT1, MC1R, MCCC1, MED13, MED25, MEF2A, MEIS1, METTL3, METTL5, MFHAS1, MFSD2A, MGARP, MGAT2, MGST2, MICALL2, MICB, MICU2, MIS12, MKLN1, MKS1, MLYCD, MME, MMP17, MPP1, MRE11, MRPL38, MRPL39, MRPL54, MST1R, MT-CYB, MTM1, MTNR1A, MYH3, MYH9, MYL4, MYMK, MYO16, MYO1B, MYO1C, MYO1G, MYO1H, MYO6, MYRF, NAP1L2, NAPA, NCAPG, NCBP3, NCF1, NCK1, NCMAP, NCOR1, NCOR2, NDEL1, NDUFB8, NDUFS6, NEDD4L, NEK8, NENF, NEURL1, NFE2, NHLRC1, NIN, NLGN3, NLRP8, NME1, NMNAT3, NOD2, NOS1, NOTCH1, NOTCH2, NOX1, NPSR1, NR0B1, NRP1, NSUN5, NT5C3A, NTF4, NTRK2, NTRK3, NTSR1, NUDT13, NUDT16, NUMA1, NUMB, NUP155, NUP62, NUP88, NUP98, OBSL1, OCRL, OGDH, OGT, OPRM1, OR10H3, OR14A16, OR2J2, OR4C12, OR51B5, OR5AS1, OR5D14, OR7C1, OR8J1, OR9A2, OSBP, OSBPL2, OTC, OTOP1, P2RX1, PAFAH1B1, PAFAH1B3, PAIP2, PAK1, PAK2, PAK3, PAPOLA, PAQR8, PARP1, PARP16, PARP4, PAXIP1, PCCA, PCDH17, PCID2, PCK1, PCYT1A, PDCD2L, PDCD5, PDE3A, PDE4D, PDE5A, PDE6D, PDLIM5, PDZD7, PENK, PEX1, PGK2, PHACTR1, PHACTR4, PHB1, PI4K2A, PIGZ, PIK3C2A, PIK3R2, PIK3R3, PIK3R4, PINK1, PIP5K1C, PJA2, PLA2R1, PLAT, PLAU, PLCB3, PLD1, PLD6, PLK1, PLN, PLOD2, PLXNA2, PNLIP, PNP, POGLUT2, POLD4, POPDC2, POT1, PPARA, PPARG, PPM1F, PPP1R1A, PPP1R9A, PPP2CB, PPP2R1A, PPP2R2A, PPP3R1, PRDM1, PRDM16, PRKAA2, PRKACB, PRKAG3, PRKCA, PRKCQ, PRKD1, PRKDC, PRMT1, PRNP, PROP1, PRPS2, PRPSAP2, PRRC1, PSMA8, PSMD4, PSMD9, PSRC1, PTAFR, PTGES2, PTGFR, PTK2, PTPN23, PTPRA, PTPRN2, PTPRS, PTTG1, RAB21, RAB22A, RAB8B, RABGEF1, RAC1, RAD52, RAF1, RAG1, RALGAPA2, RAN, RASD2, RASL12, RASSF1, RASSF3, RBBP8, RBM38, RBM4, RBM8A, RBPJ, RBX1, REV3L, REXO5, RFX6, RGS4, RHBDD1, RHOA, RHOB, RHOD, RILPL1, RIPK2, RNASEH2A, RND2, RND3, RNF113B, RNF133, RNF169, RNF31, ROCK1, ROR2, RP1, RPL11, RPL26, RPS15, RPS24, RPS27L, RPS29, RPS6KB1, RPTN, RRP1B, RSU1, RTF1, RTN2, RUNX2, RUNX3, RYR1, S1PR1, S1PR3, SAA1, SAR1A, SARM1, SASH1, SCARB2, SCCPDH, SCN9A, SCNN1G, SCP2, SDCBP, SDHAF3, SDHAF4, SEH1L, SEM1, SENP8, SERPINA1, SERPINA12, SERPINA2, SERPINC1, SEZ6L, SF3B3, SFI1, SFRP1, SGPP1, SHB, SHFL, SHISA6, SHMT2, SIRPA, SIRT1, SIX3, SKIC2, SLC12A6, SLC18A2, SLC1A1, SLC1A3, SLC1A5, SLC22A11, SLC22A13, SLC22A14, SLC25A33, SLC25A38, SLC25A4, SLC25A42, SLC25A51, SLC26A6, SLC2A1, SLC2A10, SLC2A3, SLC30A2, SLC30A5, SLC31A1, SLC35B3, SLC35B4, SLC39A5, SLC39A8, SLC3A1, SLC4A4, SLC4A8, SLC5A5, SLC6A3, SLC7A11, SLC7A13, SLC8A1, SLC9A1, SLC9A4, SLC9A7, SLF1, SLFN12, SLIT3, SLX4, SMAD3, SMAD5, SMAD6, SMAD7, SMARCB1, SMCHD1, SMPD2, SNAI2, SNAP25, SNCA, SNX12, SNX33, SNX7, SNX9, SOX11, SOX4, SP1, SPAAR, SPAG17, SPATA19, SPATA31A7, SPC25, SPG11, SPHK1, SPIC, SPRED1, SRD5A2, SREBF1, SRF, SSRP1, SSTR5, ST3GAL4, ST3GAL5, STK11, STK24, STK39, STK4, STMN1, STOM, STRAP, STX18, STX4, SUCNR1, SULT1C4, SVIL, SYK, SYNGR1, SYVN1, TAF9, TAFAZZIN, TANC2, TAPT1, TARBP2, TBC1D17, TBC1D20, TBCK, TBX20, TCF12, TCP1, TCP10L, TCTN1, TDG, TERT, TFDP1, TFPT, TGFB1I1, TH, THAP7, THBD, THBS3, THOC1, THY1, TIMM22, TMEM38B, TMF1, TMSB4Y, TMX3, TNF, TNFAIP6, TNFRSF11A, TNFRSF1B, TNFRSF9, TNFSF18, TNRC6A, TOM1L2, TP53BP1, TPCN2, TPRA1, TRIAP1, TRIB2, TRIB3, TRIM14, TRIM68, TRMT2A, TRUB2, TSKU, TSPY4, TTBK2, TTN, TUBB8, TUFM, TULP1, TULP2, TWF1, TXK, TYW5, UBE2L6, UBE2Q2, UBE2V1, UBE2V2, UBQLN1, UBTF, UCN3, UHMK1, UNC5C, UNCX, USP15, USP17L24, USP17L7, USP3, USP33, USP5, UTRN, UTS2R, VAV2, VCPKMT, VEGFD, VMA12, VPS54, VSIR, VTCN1, WASHC2C, WDR48, WFDC13, WIPF1, WNK1, WNK2, WNK3, WNT11, WNT3A, WNT5A, WNT7A, XRCC2, XRCC3, YTHDF1, YTHDF3, YY1, ZBTB20, ZC3H7A, ZDHHC15, ZDHHC17, ZFP36L1, ZFP36L2, ZFPM1, ZG16, ZMYND10, ZNF385A, ZNF440, ZNF676, ZNF714, ZNF850, ZNRF1, ZNRF2

Column: mmc5.xlsx-h_all_v2022_1_Hs_symbols-Unnamed_191
Genes (1001): ABCA12, ABCA2, ABCA3, ABCG4, ABHD6, ABLIM1, ACADS, ACHE, ACIN1, ACP3, ADAM17, ADAM18, ADAM7, ADAMTSL2, ADGRE2, ADGRF5, ADIG, ADK, ADORA1, ADORA2B, ADRA2A, AGAP1, AGBL1, AGTR1, AHCYL1, AIFM2, AK5, AKIRIN2, AKT1, AKT3, ALDH3A2, ALDH3B2, ALG12, ANAPC11, ANGPT1, ANGPTL3, ANXA1, AP2S1, APAF1, APOA4, APOB, APOBEC3H, APOE, APP, AQR, ARCN1, ARFGEF3, ARG1, ARHGAP9, ARHGEF7, ARID3C, ARL13B, ARRB2, ASAP1, ASB6, ASPH, ASXL1, ATF4, ATP13A2, ATP1A4, ATP1B1, ATP2A1, ATP2A2, ATP2B4, ATP5F1D, ATP6V0A1, ATP6V0C, ATP6V1D, AXIN2, AXL, B3GNT6, BAK1, BAMBI, BAP1, BARHL2, BAZ2A, BBC3, BBS7, BCAS3, BCL11A, BCL2, BDNF, BICD1, BICRA, BIN1, BMP2, BMP3, BMPR2, BOD1L1, BOK, BRD7, BRDT, BRINP1, BTK, BUB1B, C17orf75, C1QBP, C5, CA11, CA9, CACNA1D, CACNA1G, CACNA2D1, CACNB2, CACUL1, CADM1, CALHM3, CALM1, CAMK2D, CAMK2G, CAMK4, CAMLG, CAMSAP1, CAPN7, CAPZA2, CARD18, CARMIL2, CARNMT1, CARNS1, CASP8, CASQ2, CAST, CAV2, CBFB, CBLB, CCAR2, CCL23, CCL3, CCL5, CCN5, CCND2, CCND3, CCR2, CCR5, CCSAP, CCT3, CD109, CD200, CD27, CD274, CD28, CD34, CD4, CD40, CD46, CDC42, CDC50A, CDH19, CDIP1, CDK1, CDK5R1, CDK5RAP2, CDKN2A, CECR2, CELSR3, CENPM, CENPX, CEP162, CEP250, CEP290, CEP97, CFLAR, CHAMP1, CHGA, CHODL, CHRNG, CHST8, CHUK, CILK1, CLASP1, CLEC6A, CLN3, CLTA, CNIH3, CNOT1, CNOT11, COA8, COMMD3, COPG1, COPG2, COX8A, CPSF2, CPSF3, CRADD, CRB2, CRK, CRKL, CRP, CRY2, CRYAA, CSF1, CSF2RA, CSHL1, CSK, CSNK1A1, CSNK2A2, CSRP2, CTBP1, CTDNEP1, CTPS2, CUBN, CUL3, CUL9, CWC25, CX3CR1, CXCL2, CXCL9, CYB561A3, CYB5R1, CYBA, CYFIP1, CYP11B1, CYP1B1, CYP26B1, CYP26C1, CYP2A7, CYRIB, CYS1, DAB2, DAG1, DAPK1, DCLRE1C, DCP1B, DCPH1, DDB2, DDO, DDR1, DDR2, DDX21, DDX25, DDX3X, DDX47, DDX5, DEFB108B, DEFB130A, DENND1C, DENND4B, DET1, DGKD, DGKG, DGKQ, DIAPH1, DIS3L2, DISC1, DISP1, DLD, DLG2, DLX2, DLX3, DMAP1, DMD, DMRT1, DNAJA1, DNAJB11, DNAJB2, DNAJB9, DNM2, DOLK, DPEP1, DPF1, DPM1, DPP10, DPY30, DRD5, DROSHA, DTNBP1, DUSP19, DVL1, DYNC1LI1, DYNLL2, DYRK1A, E2F2, E2F7, EDN1, EDN3, EFEMP1, EFNA2, EFNB3, EIF2S1, EIF2S3B, EIF3CL, ELANE, ELF4, EMC7, EML1, EMP2, ENDOG, EP300, EP400, EPHA2, EPHA7, EPHB1, EPHB2, EPHB3, ERBB2, ERN1, ERO1A, ERRFI1, ESAM, ESR2, ETV5, EVL, EWSR1, EXOC2, EXOSC3, EXPH5, EXT1, EZH2, FAIM2, FAM209A, FANCA, FAS, FASTKD5, FBN2, FBXL15, FBXL18, FBXL20, FBXL8, FBXO42, FBXO7, FCGR1A, FER, FEZ1, FFAR2, FGF12, FGF18, FGFR3, FGG, FKBP1A, FLCN, FLII, FLNA, FN1, FNTB, FOXD3, FOXN4, FSTL4, FXYD6, FYN, FZD3, G3BP2, GABRB2, GABRG2, GADD45A, GAL, GALNT2, GAS2L3, GAS6, GAST, GATA3, GATA6, GATD1, GBP7, GBX2, GC, GCAT, GCDH, GDF5, GFI1, GGA2, GIT1, GLI2, GLI3, GLRX2, GMFB, GNAI2, GNG2, GNG4, GNG5, GOLPH3, GP1BA, GPC1, GPC4, GPER1, GPI, GPR17, GPR20, GRB2, GRIA4, GRK6, GRK7, GRM1, GRM2, GRPEL2, GRSF1, GSN, GTF3C5, GUCA1B, GUCY1B1, GZMB, H2AC25, H3C15, H3C6, H4C1, H4C15, H4C2, HAAO, HACD3, HAP1, HBA1, HCN2, HDAC1, HDAC3, HDAC9, HIP1, HIPK2, HK2, HLA-A, HLA-DQB1, HLA-DRB1, HLA-E, HMGA1, HMGB1, HMGCLL1, HNRNPA0, HNRNPC, HNRNPD, HNRNPK, HOXB9, HPCA, HPGDS, HSD3B7, HSP90AA1, HSP90AB1, HSPB1, HTR3E, HTRA1, IAPP, ICE1, IFNA6, IFNA8, IFNK, IFNL1, IGF2, IGFBP1, IGFBP3, IGFBP4, IGFBP7, IHH, IK, IKZF1, IL10, IL17RE, IL18, IL18R1, IL1A, IL1B, IL1R1, IL20RA, IL23A, IL27, IL37, IL4, IL6, IMPACT, INHBB, INO80, INO80D, INPP5K, INS, ISG20L2, ITGB1BP1, ITGB3, ITM2C, ITPKA, ITPKC, ITPR3, JAK2, JUNB, JUND, KANK2, KBTBD13, KCNA1, KCNA5, KCNC1, KCNC2, KCND1, KCNIP1, KCNK3, KCNMA1, KCNU1, KCTD6, KDM3A, KGD4, KIAA0319, KIF13A, KIF18B, KIF3B, KIFBP, KIFC1, KLF4, KLF7, KLHDC10, KMT2D, KMT2E, KNG1, KPNA3, KRIT1, KRT5, KRTAP10-9, KRTAP3-2, LAMTOR1, LCMT1, LDB1, LEF1, LEP, LGALS9, LGI4, LGR4, LIF, LMAN1, LONRF2, LPAR3, LPIN1, LRCH1, LRP2, LRRC26, LRRK2, LRTM2, LSM4, LYG1, MAD2L1BP, MADD, MAGEE2, MAJIN, MAP1B, MAP2, MAP2K1, MAP2K4, MAP3K12, MAP3K13, MAP3K7, MAPK1, MAPK14, MAPK3, MAPRE3, MAPT, MC4R, MCC, MCM8, MDK, MEF2C, MEIS2, MEP1A, MESP1, MGAT5, MIB2, MIF, MIP, MMP12, MMP14, MMP19, MOXD1, MPDZ, MPEG1, MRPL36, MSH6, MSN, MTSS2, MTTP, MTX1, MXRA5, MYADM, MYD88, MYH13, MYH6, MYL11, MYO3B, MYO5A, MYT1L, NAF1, NCBP3, NCKAP1L, NCOR2, NCR1, NDST2, NDUFAB1, NDUFB9, NDUFS8, NEK7, NFE2L2, NFKBIA, NGEF, NIPAL1, NLGN2, NLRP12, NLRP3, NLRP5, NME8, NOD2, NOP16, NOP53, NOTCH2, NOTCH3, NOTCH4, NOX1, NOX5, NPNT, NPR3, NR1H4, NTRK3, NUDT16L1, NUMB, NUP54, NUP62, NUP93, ODAD2, OFD1, OPHN1, OPRM1, OR10H2, OR1C1, OR2A14, OR2H1, OR2V2, OR51I1, OR51V1, OR5L1, OR6S1, OSBP, OSGIN1, OTOL1, OXR1, P2RX3, PABPN1, PACRG, PAFAH2, PAK1, PALLD, PAN2, PAPSS1, PAX2, PAXIP1, PBLD, PBRM1, PC, PCBD2, PCSK1, PCSK4, PDE3B, PDE4DIP, PDGFA, PDGFB, PDGFRB, PDHB, PECAM1, PER2, PEX2, PEX6, PFKM, PGAP1, PGM1, PHLDB2, PHLPP1, PID1, PIERCE2, PIGG, PIGU, PIK3CA, PIK3CD, PIK3R3, PINK1, PIP4K2C, PLA1A, PLA2G3, PLA2G6, PLAU, PLCB4, PLD6, PLEKHA1, PLP1, PLPP1, PLPP6, PLXNA3, PLXNB1, PLXND1, PML, PNLDC1, PNP, POLDIP2, POLG, POMGNT1, POP5, PPARD, PPAT, PPL, PPM1A, PPM1D, PPP1CA, PPP1R12A, PPP1R2, PPP1R36, PPP1R8, PPP2R1A, PPP2R1B, PPP3CC, PPP4R2, PPP6C, PPP6R2, PRDM14, PREX1, PRKACA, PRKACG, PRKCB, PRKCH, PRKCQ, PRKD1, PRKDC, PRKN, PRMT2, PROC, PROX1, PRPF19, PRR5, PSG2, PSMB2, PSMB4, PSMD11, PTBP2, PTGIR, PTPN11, PTPRB, PTPRC, PTPRD, PTPRE, PTPRN, PTPRO, PYGO1, RAB14, RAB3GAP1, RAE1, RAP2B, RARB, RASAL3, RBBP8, RBP4, RBX1, RCE1, RDH8, RETSAT, RFC1, RGCC, RGS7, RHBDL1, RHCG, RHOA, RHOB, RHOBTB3, RHOT2, RHOU, RING1, RMDN3, RND1, RNF112, RNF144B, RNF148, ROR2, RORA, RPE65, RPL29, RPL37, RPL39L, RPS16, RPS27A, RPS6KA1, RRP15, RTN4, RXFP2, RYR2, S100A10, S100A8, S1PR1, SACK1D, SALL1, SAXO4, SAXO6, SCAP, SCARB1, SCP2, SCRIB, SDC1, SEC22B, SELENOF, SEMA3D, SEMA4C, SEPTIN11, SEPTIN6, SERPINA3, SERPINA5, SERPINA7, SERPINE2, SETMAR, SFRP1, SFRP2, SFTPD, SGCD, SGMS2, SH2B1, SH3BP5, SH3BP5L, SIRT1, SKI, SLAMF1, SLC12A2, SLC13A3, SLC19A1, SLC1A5, SLC20A2, SLC23A2, SLC25A45, SLC2A1, SLC2A2, SLC30A3, SLC31A2, SLC32A1, SLC34A1, SLC38A4, SLC3A2, SLC44A5, SLC4A1, SLC51B, SLC5A4, SLC6A4, SLC7A3, SLC8A1, SLC9A1, SLC9A2, SLC9A4, SLC9B2, SLC9C2, SLN, SMAD3, SMAD4, SMAD7, SMARCD3, SMCR8, SMO, SMURF1, SNAPIN, SNCA, SND1, SNW1, SNX5, SOBP, SOCS2, SORL1, SOS1, SOX4, SOX8, SOX9, SP100, SPAG8, SPAST, SPATA22, SPATA24, SPC24, SPDEF, SPEM1, SPHK1, SPI1, SPIRE1, SPIRE2, SPTBN1, SQSTM1, SRC, SRF, SRGAP2, SRGAP3, ST8SIA4, STAT3, STBD1, STH, STING1, STK11, STK32B, STK4, STRADB, STX1A, STX7, SUFU, SULT1E1, SYK, SYNGAP1, SYNJ1, TAF7, TAF9, TAOK2, TBC1D10C, TBC1D30, TCERG1, TCF15, TENT5D, TEP1, TESK1, TGM4, THBS1, THOC1, THOC3, THRA, THY1, TIFAB, TIGAR, TIMELESS, TIPE1, TMC8, TMCO6, TMF1, TMPRSS4, TNF, TNFRSF1B, TNFSF11, TNFSF12, TNIK, TNNI3K, TNS2, TNXB, TOMM70, TP53, TPBG, TPGS1, TRABD2B, TRAF2, TREM2, TRIM21, TRIM62, TRIP10, TRMT2A, TRPM4, TRPV2, TRUB1, TSEN54, TSPO, TSPO2, TSPY8, TTLL8, TUBA1C, TUBG1, TWIST1, TXNL4B, TYR, TYRO3, UBA52, UBB, UBE2V2, UBE3A, UBR7, UCN, UGT2A2, UHRF1, UNC13A, UNG, UPF3B, USO1, USP15, USP17L13, USP17L2, USP33, USP50, USP51, UTP6, VAMP2, VAMP3, VAMP7, VAMP8, VASH1, VCL, VCP, VPS11, VPS4A, VSIR, VSTM5, WAC, WDR19, WEE2, WFS1, WHAMM, WNT10B, WNT5A, WNT7A, WWP2, WWTR1, XIAP, XRCC5, XYLT1, YEATS4, YTHDF2, YWHAE, ZBBX, ZC3H12A, ZC3H13, ZDHHC4, ZFPM1, ZIC3, ZNF100, ZNF318, ZNF580, ZNF681, ZNF787, ZP3, ZSCAN4, ZYX
